Gene lists read by software from the paper's tables and supplementary files (Rummagene). Names were converted to human gene symbols, whatever the organism studied; row order is not kept.

Genes (7): CDKN1A, ATXN2, FTO, CELSR2, LPA, BAG3, KLHL3
Column: ACEL-24-e14430-s001.docx-3-Nearest_gene

Paper: PMC11984684
